Gene lists read by software from the paper's tables and supplementary files (Rummagene). Names were converted to human gene symbols, whatever the organism studied; row order is not kept.

Genes (11): BMP1 BMPER BMPR2 CDC42 CHRD DLC1 DMD NDP SCRIB SMAD4 TWSG1
Column: KFLY_16_2040316.nxml--Human
Caption: a co-Smad, and translocates into the nucleus to regulate the transcription of various targetgenes (**Table 1**)  Molecular factors involved in the PCV development of the Drosophila pupal wing and their human orthologsBMP2/4BMP5/6/7/8a/8bBMPR1BMPR2SMAD1, 5, 8SMAD4CHRDTWSG1BMP1BMPERNDDLC1DMDSCRIBCDC42

Paper: PMC8942417
